Paper: PMC4868024
Gene lists read by software from the paper's tables and supplementary files (Rummagene). Names were converted to human gene symbols, whatever the organism studied; row order is not kept.

Column: 12014_2016_9111_MOESM3_ESM.xlsx-Table_C_1-Additional_table_1_Brain-enriched_proteins_of_secreted_membrane_origin
Genes (196): ADCY1 ADGRB2 ADGRB3 APLP1 ASCL1 ASIC1 ATP1B2 B3GAT1 B3GAT2 B4GALNT1 BCAN BRINP1 BRSK1 BTBD17 C11orf87 C1QL1 C1QL2 C1QL3 C1QTNF4 CABP1 CACNA1E CACNG2 CACNG3 CACNG7 CACNG8 CADM2 CBLN2 CDH8 CEND1 CHN1 CHRNB2 CLEC2L CLVS1 CMTM5 CNIH2 CNTN2 CNTNAP4 CORT CREG2 CSPG5 CYP46A1 DLL3 DSCAM ELFN2 ENHO FGFBP3 FXYD7 GABBR2 GABRA1 GABRA2 GABRA3 GABRA5 GABRB2 GABRD GABRG1 GABRG2 GDAP1L1 GLRA3 GPM6A GPM6B GPR137C GPR158 GPR17 GPR26 GPR37L1 GPR62 GPR75 GRIA1 GRIA2 GRIA4 GRIK3 GRIN1 GRIN2B GRIN3A GRM3 GRM5 HAPLN2 HRH3 HS3ST4 HTR2A HTR2C IL1RAPL1 JPH3 KCNA1 KCNA6 KCNC1 KCNC2 KCNF1 KCNH1 KCNJ9 KCNK12 KCNN1 KCNQ3 KCNV1 KIAA1549L KIRREL3 LGI1 LHFPL3 LHFPL4 LINGO1 LMTK3 LRRC4B LRRC4C LRRTM2 LRRTM4 LRTM2 LY6H MAST1 MCHR2 MEGF10 MEPE MGAT5B MOG MTCL3 NALF1 NCAN NETO1 NIM1K NKAIN2 NPTX1 NPTXR NRSN1 NRXN1 NRXN2 NTSR2 OLFM1 OLFM3 OPALIN OPCML OR14I1 P2RY12 PAQR6 PCDH8 PCDH9 PCDHA5 PCDHGA10 PCDHGB1 PCDHGC4 PCDHGC5 PDYN PLP1 PLPPR4 PTPN5 RGR RPRML RTN1 SCG3 SCN2A SCN3B SERPINI1 SEZ6 SHISA7 SLC12A5 SLC17A6 SLC17A7 SLC1A2 SLC1A3 SLC32A1 SLC35F1 SLC39A12 SLC4A10 SLC6A17 SLC7A14 SLC8A2 SLCO1C1 SLIT1 SLITRK1 SLITRK2 SMIM17 SMIM18 SPRN ST8SIA3 STX1B SV2A SV2B SVOP SYP SYT1 SYT3 SYT5 TAFA1 TMEFF1 TMEM132D TMEM151A TMEM151B TMEM235 TMEM278 TMEM59L TNR TTC9B VGF VSTM2B VWC2L XKR4 XKR7 ZDHHC22

Column: 12014_2016_9111_MOESM3_ESM.xlsx-Table_C_1-Unnamed_1
Genes (195): ADCY1 ADGRB2 ADGRB3 APLP1 ASCL1 ASIC1 ATP1B2 B3GAT1 B3GAT2 B4GALNT1 BCAN BRINP1 BRSK1 BTBD17 C11orf87 C1QL1 C1QL2 C1QL3 C1QTNF4 CABP1 CACNA1E CACNG2 CACNG3 CACNG7 CACNG8 CADM2 CBLN2 CDH8 CEND1 CHN1 CHRNB2 CLEC2L CLVS1 CMTM5 CNIH2 CNTN2 CNTNAP4 CORT CREG2 CSPG5 CYP46A1 DLL3 DSCAM ELFN2 ENHO FGFBP3 FXYD7 GABBR2 GABRA1 GABRA2 GABRA3 GABRA5 GABRB2 GABRD GABRG1 GABRG2 GDAP1L1 GLRA3 GPM6A GPM6B GPR137C GPR158 GPR17 GPR26 GPR37L1 GPR62 GPR75 GRIA1 GRIA2 GRIA4 GRIK3 GRIN1 GRIN2B GRIN3A GRM3 GRM5 HAPLN2 HRH3 HS3ST4 HTR2A HTR2C IL1RAPL1 JPH3 KCNA1 KCNA6 KCNC1 KCNC2 KCNF1 KCNH1 KCNJ9 KCNK12 KCNN1 KCNQ3 KCNV1 KIAA1549L KIRREL3 LGI1 LHFPL3 LHFPL4 LINGO1 LMTK3 LRRC4B LRRC4C LRRTM2 LRRTM4 LRTM2 LY6H MAST1 MCHR2 MEGF10 MEPE MGAT5B MOG MTCL3 NALF1 NCAN NETO1 NIM1K NKAIN2 NPTX1 NPTXR NRSN1 NRXN1 NRXN2 NTSR2 OLFM1 OLFM3 OPALIN OPCML OR14I1 P2RY12 PAQR6 PCDH8 PCDH9 PCDHA5 PCDHGA10 PCDHGB1 PCDHGC4 PCDHGC5 PDYN PLP1 PLPPR4 PTPN5 RGR RPRML RTN1 SCG3 SCN2A SCN3B SERPINI1 SEZ6 SHISA7 SLC12A5 SLC17A6 SLC17A7 SLC1A2 SLC1A3 SLC32A1 SLC35F1 SLC39A12 SLC4A10 SLC6A17 SLC7A14 SLC8A2 SLCO1C1 SLIT1 SLITRK1 SMIM17 SMIM18 SPRN ST8SIA3 STX1B SV2A SV2B SVOP SYP SYT1 SYT3 SYT5 TAFA1 TMEFF1 TMEM132D TMEM151A TMEM151B TMEM235 TMEM278 TMEM59L TNR TTC9B VGF VSTM2B VWC2L XKR4 XKR7 ZDHHC22

Column: 12014_2016_9111_MOESM5_ESM.xlsx-Table_C_3-Additional_table_3_78_tissue-enriched_and_group-specific_candidates
Genes (78): ADGRB2 APLP1 AQP4 ATP1B2 BCAN C1QTNF4 CADM2 CADM3 CALY CAMK2A CAMK2B CBLN2 CDH18 CDH8 CNDP1 CNTN2 CNTNAP2 CNTNAP4 CNTNAP5 CSPG5 DNER EFNA3 EPHA5 FAIM2 FRRS1L FSTL5 GPM6A GPR158 GRIA4 ICAM5 IGLON5 IL1RAPL1 KIAA1549L KLK6 LGI1 LINGO1 LRRC4B LRRTM2 LY6H MAG MDGA2 MEGF10 MOG NCAN NPTX1 NPTXR NPY NRCAM NRXN1 NRXN2 NXPH1 OLFM1 OPCML PCDH8 PCDH9 PCDHGC5 PTPRN PTPRT PTPRZ1 RTN4RL2 SCG2 SCG3 SCN3B SERPINI1 SEZ6 SEZ6L SLITRK1 SPOCK3 SPP1 SST ST8SIA3 TAFA1 TMEM132B TMEM132D TMEM59L TNR VGF VSTM2B

Column: 12014_2016_Article_9111.nxml--Gene_name
Caption: sensitivity. Proteins with staining specific for a single cell type are shown in Table **4**  Representative cell type-specific brain-expressed proteins according to the Human Protein Atlas immunohistochemistry dataVGFPTPRNNXPH1NCANTNRCADM3TMEM132D
Genes (7): CADM3 NCAN NXPH1 PTPRN TMEM132D TNR VGF

Column: 12014_2016_9111_MOESM4_ESM.xlsx-Table_C_2-Additional_table_2_Group-enriched_proteins_of_secreted_membrane_origin
Genes (137): ADCY8 ADGRB1 ADGRV1 AMH AQP4 ASIC4 ASPNAT ATP1A3 ATP2B3 ATP8A2 BRINP2 CACNA1B CACNG4 CADM3 CALY CAMK2A CAMK2B CARNS1 CCKBR CDH10 CDH18 CDH20 CDH9 CERS1 CHRM1 CHRM5 CNDP1 CNMD CNTNAP2 CNTNAP5 COL20A1 CRB1 CSMD1 CSMD3 CUX2 DDX25 DISP3 DNER DRD5 EFNA3 ELMOD1 ELOVL2 EPHA5 ERBB4 FAIM2 FAM163B FNDC9 FRMD5 FRMPD2 FRRS1L FSTL5 FUT9 GABRA4 GABRB1 GALNT9 GLRA2 GPR88 GRIK1 GRM1 GRM2 HCN2 HRK HTR1A HTR5A ICAM5 IGLON5 IL17D ILDR2 KCNA2 KCNH7 KCNJ10 KCNJ3 KCNJ4 KCNK9 KCNQ2 KLK6 LHFPL5 LRRC3B LRRTM3 LUZP2 MAG MC4R MDGA2 MEGF11 MLC1 MMD2 MPPED1 NKAIN1 NKAIN3 NKAIN4 NPY NRCAM NSG2 NTNG2 NXPH1 NXPH2 PLPP4 PLPPR1 PLPPR5 PRLHR PTPRN PTPRT PTPRZ1 RTN4RL2 SBK1 SCG2 SCN1A SCN2B SCN8A SERTM1 SEZ6L SHISAL1 SLC1A6 SLC24A2 SLC24A5 SLC25A18 SLC30A3 SLC5A11 SLC6A1 SLC6A7 SLC8A3 SPOCK3 SPP1 SST ST8SIA5 SYNGR3 SYNPR SYT14 TMCC2 TMEFF2 TMEM121B TMEM130 TMEM132B TMEM132E TMEM179 TMEM233 UNC5A

Column: 12014_2016_9111_MOESM4_ESM.xlsx-Table_C_2-Unnamed_1
Genes (138): ADCY8 ADGRB1 ADGRV1 AMH AQP4 ASIC4 ASPNAT ATP1A3 ATP2B3 ATP8A2 BRINP2 CACNA1B CACNG4 CADM3 CALY CAMK2A CAMK2B CARNS1 CCKBR CDH10 CDH18 CDH20 CDH9 CERS1 CHRM1 CHRM5 CNDP1 CNMD CNTNAP2 CNTNAP5 COL20A1 CRB1 CSMD1 CSMD3 CUX2 DDX25 DISP3 DNER DRD5 EFNA3 ELMOD1 ELOVL2 EPHA5 ERBB4 FAIM2 FAM163B FNDC9 FRMD5 FRMPD2 FRRS1L FSTL5 FUT9 GABRA4 GABRB1 GALNT9 GLRA2 GPR88 GRIK1 GRM1 GRM2 HCN2 HRK HTR1A HTR5A ICAM5 IGLON5 IL17D ILDR2 KCNA2 KCNH7 KCNJ10 KCNJ3 KCNJ4 KCNK9 KCNQ2 KLK6 LHFPL5 LRRC3B LRRTM3 LUZP2 MAG MC4R MDGA2 MEGF11 MLC1 MMD2 MPPED1 NKAIN1 NKAIN3 NKAIN4 NPY NRCAM NSG2 NTNG2 NXPH1 NXPH2 PLPP4 PLPPR1 PLPPR5 PRLHR PTPRN PTPRT PTPRZ1 RTN4RL2 RTP5 SBK1 SCG2 SCN1A SCN2B SCN8A SERTM1 SEZ6L SHISAL1 SLC1A6 SLC24A2 SLC24A5 SLC25A18 SLC30A3 SLC5A11 SLC6A1 SLC6A7 SLC8A3 SPOCK3 SPP1 SST ST8SIA5 SYNGR3 SYNPR SYT14 TMCC2 TMEFF2 TMEM121B TMEM130 TMEM132B TMEM132E TMEM179 TMEM233 UNC5A
